Gene lists read by software from the paper's tables and supplementary files (Rummagene). Names were converted to human gene symbols, whatever the organism studied; row order is not kept.

Genes (6): CYP27A1, KDM5D, MB, STATH, TH, TMTC1
Column: 41586_2023_6808_MOESM9_ESM.xlsx-Panel_a-Major_brain_region; 41586_2023_6808_MOESM9_ESM.xlsx-Panel_b-Unnamed_0
Caption: **Source Data**  Source Data Fig. 2

Genes (106): ADGRE5, AGRN, AGT, ALCAM, AMH, APP, AVP, CALCR, CCK, CD200, CD226, CD274, CD40, CD46, CD6, CD70, CD80, CD96, CDH1, CDH5, CHAD, CHDH, CRH, CRYGC, CSPG4, DMP1, EDA, EGF, ENHO, ENTPD1, EPO, ERBB2, ESAM, F11R, FASLG, FCER2, FLT3, FN1, GDNF, GHRH, GRN, HCRT, HGF, ICOS, IGF1, IL16, IL17A, IL1A, IL2, IL4, IL6, KIT, L1CAM, LIFR, MAG, MIF, MPZ, MSTN, NAMPT, NCAM1, NGF, NMU, NODAL, NPFF, NPR1, NPR2, NPVF, NPY, NTS, OCLN, OSM, OXT, PECAM1, PMCH, PROS1, PSAP, PTH, PTN, PTPRM, PVR, QRFP, RELN, RNASE2, SCT, SELE, SEMA3B, SEMA3F, SPP1, THBS1, THY1, TIGIT, TNF, TNFRSF8, TNFRSF9, TNFSF10, TNFSF11, TNFSF12, TNFSF13B, TNFSF14, TRH, UCN, VEGFA, VIP, VSIR, VTN, VWF
Column: 41586_2023_6808_MOESM6_ESM.xlsx-Ligand-receptor_pairs-pathway_name
Caption: cell pairs compared with non-proximal cell pairs within the same cell-type pair (Supplementary Table **5**)  Upregulated ligand-receptor pairs in the predicted interacting cell-type pairs. Each row is a ligand-receptor pair that exhibited upregulated expression in the proximal cell pairs as compared to non-proximal cell pairs in a predicted interacting cell-type pair in a major brain region. “subclass_ligand” column is the ligand-expressing subclass. “subclass_receptor” column is the receptor-expressing subclass. “LR_pair” column is the name of the ligand-receptor pair. “N_proximal_pairs” column is the number of proximal cell pairs between the two subclasses. “mean_proximal_lr_exp” column is the mean ligand-receptor expression score in the proximal cell pairs. “exp_fraction” column is the fraction of proximal cell pairs with ligand-receptor expression scores that are greater than zero. “fold_change” column is the fold change of the mean ligand-receptor expression score in the proximal cell pairs compared to the non-proximal cell pairs. “pval” and “pval-adjusted” columns are the one-sided t-test p-values before and after the Benjamini-Hochberg multiple-hypothesis-testing correction. “region” is the major brain region of the analysis. “LR_category” column is the category of the ligand-receptor pair. “pathway_name” column is the name of the signaling pathway related to the ligand-receptor pair. “ligand” column is the gene name of the ligand. “receptor” is the gene name of the receptor. When the receptor is a complex of proteins coded by multiple genes, the gene names are separated by an underscore. “ct_pair_type” column is the type of the cell-type pair. NN-NN: non-neuronal - non-neuronal pair; NN-neuron: non-neuronal - neuron pair; neuron-neuron: neuron - neuron pair

Paper: PMC10719103
